Paper: PMC2718928
Gene lists read by software from the paper's tables and supplementary files (Rummagene). Names were converted to human gene symbols, whatever the organism studied; row order is not kept.

Column: 1471-2105-10-208-S4.xls-hs_all_site_g_5_final-Symbol; 1471-2105-10-208-S4.xls-hs_all_site_g_5_final-Entrez_Gene_link; 1471-2105-10-208-S4.xls-hs_all_site_g_5_final-BioCarta_link
Caption: in the human genome using the exponential and uniform z respectively (see Additional file **4**)  Additional file 4Predicted sites in human genes. The file contains sites in all human genes that are predicted by OHMM to have occupancy probability greater than 0.5. The file also contains relevant annotation  Click here for file
Genes (792): CD74 NUB1 STK36 APLF CLEC4M EDEM1 IER3 LTB ZNF555 CAMTA2 GALNT18 RIPK2 HEPACAM SLC49A4 PRG2 GPX4 PLPP1 IZUMO1 COX18 TNRC6C PATE1 SLC25A18 SLC16A12 C12orf57 CXCR5 MSX1 RFPL2 CALML5 SCARF2 RNF207 GAGE1 PLPP4 ZNF148 TPST2 BTRC ZBTB25 ZIC4 DZIP3 VSIR ITPKC FOXI1 GEM NFATC1 H1-0 SNRPE PLLP MED11 THOC1 CDS2 TEX35 BRD9 IPO4 CHI3L1 EPHA3 TXNDC8 PES1 TRAF5 CNTLN KCNIP4 PROSER2 MED1 LTA GREM1 RGPD2 CYREN ZNF605 NPLOC4 APPL1 TAC4 NBPF1 OR5A2 RRAS GDF5 IQSEC3 TMEM95 EPHX2 ZNF324B MAP3K11 PDE6D TAGLN2 PTMS ISG20 ZNF211 GPBP1 XKR8 ZNF625 GSTA5 SARM1 NME2 CXCL3 HPS3 STXBP6 NOTCH2 RASSF9 ARL6IP5 RRAD B2M NLRP3 ZSWIM1 TLN1 ZW10 ZP4 SYTL3 HPRT1 TLX3 C1GALT1 PRPF39 ZNF670 ADAMTS18 EIF2AK3 ZNF264 PTP4A2 FADS3 SLC25A12 SIX4 IL36G IL1RN FZD9 GNB1 BIRC3 MRPL14 FETUB PBX2 RNF128 BUB3 PQBP1 TRAT1 PLCG2 ADAMTS7 PLA2G4E BSN STARD3 TANK H4C9 SULT1C2 OR51L1 ITGA5 OR1N2 H2AC21 COL15A1 FAM107A NCAPG ADAMTS3 RAP2C NFKBIB SORD KBTBD8 HLA-A PDZK1IP1 RGL1 ARHGAP20 TSPAN4 FCAR IGFALS SLC13A4 MAPK12 PTGER3 SMOC1 CDC27 MOV10 CTC1 CD70 ALG6 DGUOK GRK1 OR4K13 EXOC4 CXCL5 HSD17B4 OR4X1 SNX10 RPS27A ANKRD44 WDR18 TAPBP TAPBPL KRT81 SREBF2 PGPEP1 RGS1 LENG9 KCTD11 REL G3BP2 WDR7 SFTA2 RUFY1 DMXL2 ANKRD16 CD40 NOD2 DHRS7B MRPL13 STS HYAL4 ATG13 CCL5 UTP3 TNFRSF4 ARMC5 SAA1 CFAP74 C9orf85 IGLL1 CREB3L2 CD86 OR10K1 ATP1A4 DHX40 RCAN1 TNS3 GALNT7 SERPINB7 APOC3 BCL3 ITM2B LCN2 PPP1R13B SHROOM3 SLC6A12 PEF1 CFB GALE MANEAL ZC3H7B TNFSF15 IGFLR1 OR2A7 ANXA11 CNTNAP1 ZSCAN12 MADCAM1 F5 TPM2 LCE1C STAT1 NRIP2 LONRF1 VCAM1 CHD4 MAGEF1 FBXO41 WDR46 SEMA4A OR2A25 WDR26 EBI3 ZNF709 CLSPN ZNF649 CD274 HTR3B EBAG9 BCL2L10 MAP4K2 GBP1 CLNS1A ZNF658 TIMM10 IL6 TIMM21 SLC13A3 MASTL MSRB3 GSTP1 NDUFB7 NDUFA12 IMMP2L CLIC4 CST11 AKAP6 LRIT2 KRTAP13-1 ANKRD22 NFKB2 GBA2 CD300A PLEKHF1 DCAF16 TWIST1 CHAF1B GNA15 EHF SETD5 ZPBP2 LOXL4 SUCLG1 FLNA NFKB1 COL7A1 TENT5D UNC13A RHBDL2 MLN SOCS2 TMEM201 HLA-DQA2 OR51B5 ABCG1 TNFRSF9 IL23A AMOTL1 HNRNPR MRPL30 RUVBL2 TEAD1 CCM2L POLRMT LRG1 GLRX3 CSF1 FAM222A SLC7A13 PANX1 ADGRE3 FAAH2 MEGF8 ZNF41 CPA2 ARL5B ZNF678 CXCL1 SEPTIN4 DPAGT1 TFB1M DRC3 CYLD OR52N4 TFPI2 ARHGAP27 TRIM42 BNIP1 ERAS GCK CCL4 OR2A5 OR10A3 CCL1 FOXN4 METTL2B ACTA1 NFKBIZ CHTOP STK38 SYNPO FOXD2 PSMB9 SELE PRC1 DENND11 CDC5L GPRC5B INSC H4C11 SF3A3 IPO5 FCHSD2 AIM2 PAN2 FFAR2 MIX23 DUSP11 CLEC12B GYS1 ACKR1 ANKFN1 MOB3C SEMA7A CITED4 BEX3 ZNF418 ICAM1 TSC22D4 CCNL1 CXCL10 MAPK6 OPTN LRRC73 ZBED2 FANCL SLC66A2 DLEU7 TFG ALAS1 IFIH1 CWC15 OCM WNT10B CCL19 IKZF3 ALPG CYP27B1 OAS3 UHRF1 GP1BA TRIM31 IL32 CLGN SRI IL4I1 POLR1F TMEM50A PYDC1 HMGXB4 CLCN1 SPPL2A CHMP2A L3MBTL4 SLAMF8 HLA-B DPP3 CEP57L1 OR52K2 ANKK1 OR4P4 MYO3A RHEB CCR3 KY HSD11B2 PAK1IP1 H3C10 UACA MIA FRY RAD9B RMDN1 VIM HUWE1 CTRC TNIP3 TTLL13 SERPINA3 IPO9 PTGIR SPATA19 PPP2CB CATSPERB ATP6V1C1 SCRT2 LPA NXPE2 DUSP9 ACKR3 ANXA4 VBP1 SLC30A7 UBE2M CNFN KLHL42 LDAH OR1I1 JCHAIN DLL1 CLN6 TNFSF13 NOCT TMEM106A SHF WAC RDH16 TBL1XR1 RNF6 NMNAT1 CHI3L2 BBC3 OTULINL DARS1 STXBP3 RAB29 RBPJ RBM17 PLA2G4C IKBKB RACK1 IL13 RAPH1 HAPLN3 DUSP22 GDAP1 STK39 SLC43A2 CNTNAP5 GDPD1 SLC9A5 SIN3A IRF1 PPP1R1A TP53 RFX5 LZIC CA7 MIDEAS NFRKB HINT1 RPS28 SLC1A3 STRIP1 COTL1 ZNF217 ABCB11 BACC1 RHOV ATP8B4 RSPO1 NFKBIA CEACAM19 VCL RUNX1T1 PDLIM7 FAM204A REG3A AMPD2 SLC32A1 NFAM1 CRYM FAM114A1 RHOC PLPP6 MAGEA10 PIK3C3 RHBDF1 SF3B1 MCM3AP RDH12 SIRT2 SLC8B1 WDR73 HLA-DQA1 PRSS35 PIK3R2 PTPN6 ZNF441 IGFBP6 DEFA3 SAA2 TSLP HAS3 DYNLRB1 CDC42EP5 RICTOR HEATR9 RBP1 RELB SDC4 TJAP1 ZNF221 SMAD3 C2CD2 TRAPPC3 XPO1 ACACA EDC4 ZBTB2 GBP7 COMP SCARA3 BBX TLX1 CELA2B ZYX DPP4 KIAA0930 MAP3K8 KCNK6 STX19 LIPT1 MINPP1 UPP1 TMEM54 CCL4L2 SLC5A6 TNFRSF13B NOB1 AP3B2 GJD4 IL17C ALDH3B2 SELENOH MBNL2 STIMATE PPP5C DCX PLCH2 EGR2 USHBP1 IER3IP1 ERICH5 HMGB2 ANO9 STRADA DUT MPRIP KEL DRAM1 ATP12A ZNF644 OR4N2 TFE3 LSM1 SLC52A2 TMEM63B MARF1 ZNF620 CYP27A1 CCDC107 TOB2 TXN2 TMEM254 SPAG1 RAB28 CPLX4 SERINC2 RIGI NDUFAF4 CXCL6 CLDN6 FOLR3 CCL20 PCSK2 MYB PCDHGA9 ZNF354B SLFN12 GFPT2 ZNF763 FAM167B PI3 ZDHHC4 TUSC1 CRHBP FGFR4 ZFP69 ASB12 UEVLD ARPC4 CD83 SCN10A TPD52L3 RAB32 IRF2 DEFB105A COL22A1 UBE2D3 FERMT2 EPB41L2 SLC7A9 FAM110A JAK3 ZDHHC8 ABCC11 INO80C MYO1C VPS28 E2F6 ARHGAP12 TNNI2 TASL TRPV2 OR13G1 PHF1 SQOR MYADM RND1 UBE2H GPR22 ACAN PCDHA4 CABP2 CXCL8 SEC24A MRGPRF LPAR2 FGF17 TRPM5 CBR3 DLK2 TNIK PACSIN2 NOLC1 PTX3 TYW1 RARS2 MIP MEN1 PDE6B GFRA1 MITD1 BPNT1 CCDC82 ST8SIA1 RIMS2 WFDC12 CRAT TRAF3 NANP ECSCR MITF DIABLO IFNB1 KREMEN2 STAP2 DEFA1 GALNT15 FAM209B SIRT1 CDSN RPRD2 NFE2L2 PCDH12 CXCL11 RNASE13 KCNG3 MAGEA4 TPBG ADGRA3 GCSAM TMPRSS9 RPS6KA1 NR3C1 UTP14C SLC5A7 MICOS10 GBP4 CLEC1B SLC28A2 CARD8 RPRD1B SIMC1 TFEC WASF2 ATG16L2 KLF11 HES4 EMX1 CCN2 CD1B OR2A4 NEURL3 IL25 MAML2 COL12A1 ISCU CXCL2 CDC20B CREB1 NLRP10 AK5 USP50 NFXL1 HDAC8 PID1 COL11A2 CNTNAP4 ATP1A3 ADCYAP1R1 CGA TNFAIP3 URM1 DYNLT3 KDM6A UQCC1 DDX43 CCDC93 OR2K2 ME1 GLIS3 CTHRC1 MSRB1 ITSN2 HLTF ETNK2 PLEKHA3 TSLIG3A PCDHGB7 ATP5MC1 TRIM45 H4C12 LRRC47 ZMPSTE24 TCEA1 ITPRID1 RARS1 TTC9B TLR7 SMPD2 SLC17A9 ZAP70 NELFA CD69 COQ8B IRF8
